Source: Rummagene, which extracts columns of genes from supplementary tables. Genes are given as human symbols even where the study used another organism, and not in the table's order.

Genes (346): ABHD12, ACADVL, ACAT2, ACOT7, ACSS3, ADAM22, ADORA2B, AEBP1, AHNAK, AKT2, AMT, ANK1, ANK3, ANXA5, ANXA6, AP1G2, APAF1, ASTE1, ATG16L2, ATP6AP1, ATP8A2, AVEN, B3GAT2, BASP1, BEND4, BEX1, BMP7, BSCL2, C19orf25, C19orf73, C1QB, C1QL3, C1orf54, C8orf88, CA4, CACNA1A, CACNA1B, CADPS2, CANX, CCDC159, CCDC184, CCNF, CCNI2, CD93, CDHR2, CEP68, CHD7, CHEK1, CHN2, CHORDC1, CHST3, CHST6, CLVS2, COL1A1, COL26A1, COL27A1, COL5A1, COL5A2, CPLX2, CSF1R, CUX2, DGKI, DHX38, DHX8, DIAPH1, DIMT1, DMAC2L, DNAH1, DNER, DNM2, DPP10, DPYSL3, DRC3, DRC5, DSC2, DYNC2I2, EFEMP1, EIF5A, ELP4, EMILIN3, ENPP2, ENTREP2, EPN3, ERBIN, ESCO2, ESYT1, ETFBKMT, EVC, EXOSC9, EYS, FAM13C, FAM193B, FBXO25, FBXW7, FEM1B, FILIP1, FLRT1, FOXH1, FOXJ1, FRMD3, FSD2, FUCA2, GABBR2, GABRE, GAD1, GAD2, GAP43, GASK1B, GCA, GEMIN7, GJD3, GLB1L2, GNG2, GNPDA2, GOLIM4, GPBP1L1, GRIN1, GULP1, HEATR6, HECTD1, HEXIM2, HIBCH, HILPDA, HMGB2, HNRNPA3, HOXA3, HSD3B7, HSP90B1, HYCC2, ICAM2, IFIT3, IGFBP2, IGSF8, IKZF2, IL17RB, INA, INO80E, IRAG1, IRGM, IRS1, ITGB1, ITPKB, KAZN, KCNJ3, KCNK15, KCNMA1, KHK, KIAA1549L, KLHDC4, KNOP1, LDLRAD2, LETMD1, LHFPL4, LHX4, LMNA, LOC105376722, LOC124900386, LOC124901234, LOC124902206, LOC124902551, LOC124904708, LRRC7, LRRC75A, LYRM2, MAB21L2, MAP3K13, MAP6, MAP7D2, MARCHF1, MCOLN1, MEGF10, METAP1D, MMP14, MMP24OS, MNMIP1, MOB1A, MPPE1, MPV17L2, MRC2, MRPL35, MRS2, MSH6, MSI1, MTG1, MTHFD2, MTSS1, MTSS2, MUC3A, MVP, MYO5A, NAP1L3, NCALD, NEFL, NEMP2, NES, NKAPD1, NOC3L, NOS3, NPC1, NRCAM, NRN1, NRXN1, NRXN2, NSG2, NTN1, NUBP1, NUDT4, NXPH2, P2RX6, PAK1, PAK3, PANK2, PAPPA, PBXIP1, PCDH7, PCSK1, PCSK5, PDE8B, PDIA4, PDK2, PHACTR3, PIANP, PIWIL1, PKIA, PLEKHA5, PLEKHG3, PLEKHH2, PLP1, PLXNA4, PM20D2, PMP22, PODXL, PPIL2, PPP1R12B, PPP1R7, PPP2R2C, PRKCB, PRPF40A, PRR19, PSAT1, PTER, PTGIR, PTPRN2, PXDC1, RAB15, RAB3C, RASL12, RCAN2, REEP1, RFC5, RFPL1, RFX4, RIMS1, RNF157, RPH3A, RWDD2B, RYR3, S100A1, SCG2, SDC2, SDR39U1, SECISBP2, SERPINA3, SERPINB1, SERPINF1, SH3PXD2A, SHC3, SKIDA1, SLA, SLC16A14, SLC2A5, SLC44A2, SLC7A10, SLC7A6OS, SLF2, SLIT2, SMAP1, SMNDC1, SMTNL1, SNCAIP, SNED1, SNX25, SPARC, SPMIP6, SPON1, SPP1, SPRYD4, SRC, SRMS, SRPRB, ST6GALNAC5, STAG2, STK32A, STK33, STMN1, STMN2, STMN3, STX17, STX18, STXBP1, SYCP2, SYT4, TBC1D8, TBR1, TCF3, TCF7, TCP1, TCP11L2, TDRD6, TENM1, TEX10, THPO, TLDC2, TLR2, TMEM176A, TMEM178B, TMEM47, TMEM62, TMPRSS9, TRAF7, TRIM37, TSSK2, TYMP, UBAP1, UFM1, UNC13A, VAT1L, VDAC2, VGF, VIM, VPS37A, VPS4A, VSNL1, VSTM2L, WASF2, YBX3, ZBTB32, ZC3H14, ZNF101, ZNF140, ZNF217, ZNF224, ZNF385D, ZNF436, ZNF740, ZSCAN2
Column: 12035_2026_6169_MOESM6_ESM.xlsx-Sheet1-Shared_ND-NP_n_465

Genes (1501): ABCA10, ABCA6, ABCA8, ABCC12, ABCC3, ABHD12, ABHD4, ACADS, ACBD6, ACOT7, ACOX2, ACRBP, ACSF2, ACSL1, ACSL5, ACSM4, ACSM6, ACSS3, ACTA2, ACTL6B, ACTN2, ACTR3C, ADAM23, ADAMTS1, ADAMTS9, ADAR, ADCY4, ADCYAP1, ADGRE2, ADORA3, ADRA1D, ADRB2, ADTRP, AEBP1, AFF3, AGBL4, AGPAT4, AGT, AGTRAP, AHNAK, AK8, AKAIN1, AKAP11, AKAP3, AKIRIN2, AKR1C3, ALDH1A2, AMH, ANAPC15, ANGEL1, ANGPT2, ANGPTL1, ANGPTL2, ANGPTL4, ANK1, ANKFY1, ANKRD1, ANKRD13A, ANKRD22, ANKRD34A, ANKRD34C, ANKRD6, ANO2, ANXA2, AOX1, AP1S3, APOBR, APOC1, AQP1, AQP7, ARFRP1, ARHGAP11B, ARHGAP30, ARHGAP31, ARHGAP44, ARHGEF1, ARID1B, ARID5A, ARK2C, ARL4D, ARL9, ARMCX3, ARPC1B, ARRB1, ARRDC1, ARRDC4, ARSI, ART4, ASPHD2, ATAD3C, ATF7IP2, ATN1, ATOH8, ATP1A1, ATP1A3, ATP1B1, ATP2B2, ATP6V0E1, ATP6V1A, ATPAF2, ATRNL1, ATXN7, AVEN, B3GALT6, B3GNT7, B3GNT9, B4GALT3, B4GALT6, BACE2, BAG3, BAIAP2, BASP1, BATF2, BAZ1A, BBOF1, BBOX1, BCAN, BCDIN3D, BCL2L12, BCL3, BCO1, BEGAIN, BEND3, BEND6, BEST1, BEST3, BEX2, BEX5, BGN, BHLHE41, BID, BIN1, BIRC3, BLCAP, BMF, BNC2, BOK, BRAT1, BRD3, BRINP2, BRSK1, BST2, BTBD8, BTK, BZW2, C10orf105, C11orf87, C14orf93, C19orf25, C19orf38, C1QB, C1QC, C1QL3, C1QTNF1, C1R, C1RL, C1orf162, C20orf203, C2orf76, C3orf52, C3orf62, C3orf80, C5orf34, C5orf58, C6orf120, CABP1, CACNA1B, CACNA1H, CACNA2D2, CACNA2D3, CACNG4, CADPS2, CALB1, CALCRL, CALN1, CALY, CAMK2B, CAMK2N1, CAMK4, CAMKV, CAPN2, CAPN9, CAPS, CARMIL2, CASP1, CASP4, CATSPER3, CBFA2T3, CBLN4, CCDC102A, CCDC106, CCDC159, CCDC184, CCDC78, CCDC80, CCNI2, CCR1, CCSAP, CCSER1, CCT8, CCZ1, CD14, CD163, CD22, CD24, CD248, CD300A, CD4, CD44, CD93, CDCA7L, CDH12, CDH15, CDH5, CDH7, CDHR2, CDHR3, CDK10, CDK14, CDK2, CDKN1A, CDKN2C, CDKN2D, CDS1, CEBPD, CECR2, CELF3, CELF6, CENPF, CEP63, CEP72, CFAP45, CFAP46, CFAP53, CFAP90, CFH, CFI, CHAD, CHI3L2, CHN2, CHRM5, CHRNA2, CHRNA3, CHST14, CHST3, CHST6, CHST9, CIAO3, CIDEA, CKM, CKMT1A, CLCN1, CLCN2, CLEC1A, CLEC2L, CLGN, CLUL1, CMTM3, CNOT11, CNTN5, COL13A1, COL17A1, COL18A1, COL1A1, COL20A1, COL27A1, COL4A1, COL5A1, COL6A2, COL8A1, COL9A1, COMT, CORO1A, CORO2A, CP, CPAMD8, CPEB3, CPLX1, CPLX2, CPNE9, CPO, CPXM1, CREG2, CRH, CRHR2, CRISPLD2, CRTAC1, CRYAB, CSF1, CSF3R, CSNK1D, CSPG4, CSRP2, CST3, CTSC, CTSV, CUX2, CXCL1, CXCL16, CXCL2, CYBA, CYP2A6, CYP2A7, CYP7A1, DACH1, DBNL, DBX2, DCBLD2, DCC, DCLK1, DCTPP1, DDX54, DENND1A, DENND2A, DENND3, DENND4B, DEPP1, DGKI, DGKQ, DHRS3, DHX38, DHX8, DIO3, DIPK2B, DIRAS1, DIRAS2, DLAT, DMKN, DMRTA2, DNAH3, DNAI7, DNAJC12, DNAJC5G, DNMT3B, DOCK6, DOK1, DOK4, DPCD, DPH1, DPYSL5, DRAXIN, DRGX, DSC2, DSCC1, DSTN, DTX3L, DUS1L, DUSP1, DUSP4, DYNLT5, DYSF, DZIP1, EBF3, ECEL1, ECM1, EFHD1, EFNA1, EFNA2, EFNA3, EFNA5, EGR2, EGR3, EHBP1L1, EIF4E1B, EIF4EBP1, EIF5A, EIF5A2, ELAVL3, ELAVL4, ELMOD1, ELOVL4, EMILIN1, EML3, EML6, EMP1, ENO2, ENPP2, ENTREP1, ENTREP2, EPB41, EPHA2, EPHB2, EPHX1, EPN3, EPS8L3, ERBB2, ERC2, ETFBKMT, ETFDH, EVC, EVI2B, EVPL, EWSR1, EXOC1, EXTL2, EYA4, EZH2, F5, FAM107A, FAM167B, FAM180B, FAM89A, FAM90A24, FAM90A26, FASTKD3, FAXDC2, FBLN7, FBXO16, FBXO9, FBXW4, FBXW7, FCER1G, FCGBP, FCGR2A, FCGR3A, FCGR3B, FCGRT, FEM1B, FERMT1, FERMT3, FGD2, FGD3, FGF11, FGF12, FGF14, FGF9, FGFRL1, FHL2, FHOD3, FIBCD1, FILIP1, FIMP1, FLNC, FLRT2, FLT1, FLT3LG, FMO3, FNIP2, FOXA2, FOXJ1, FOXN4, FOXO4, FPR3, FST, FSTL4, FTL, FUT7, FXYD3, FYB1, FZD2, G6PC3, GAB3, GABBR1, GABRA1, GABRA4, GABRB2, GABRE, GABRG2, GAD2, GAL3ST4, GBP2, GBP3, GBX2, GDAP1L1, GDF15, GDPD2, GDPD3, GEMIN5, GEMIN7, GFAP, GFRA2, GGCX, GIMAP2, GINS2, GIPC3, GJA4, GLB1L2, GLRB, GLS, GLYATL1, GMNN, GMPR, GNA13, GNG13, GNG3, GNG8, GNRHR, GOLGA8N, GOLGA8O, GOLGA8Q, GOT1, GPAT2, GPAT3, GPATCH11, GPATCH4, GPC2, GPCPD1, GPIHBP1, GPR146, GPR158, GPR17, GPR22, GPR27, GPR35, GPR39, GPR4, GPR55, GPRIN3, GPT2, GPX3, GREB1L, GREM2, GRIK2, GRIN2A, GRK5, GRM2, GRM3, GRM8, GSDME, GSTM2, GUF1, GYPA, GYPC, GYS1, H2AC6, H2AJ, H2BC18, H2BC5, H2BC6, H4C15, HAMP, HAPLN4, HAVCR2, HCLS1, HCN1, HCN2, HDAC1, HDAC7, HECW1, HELZ2, HEXB, HEXIM1, HEYL, HIBCH, HIF1A, HK2, HLA-B, HLCS, HMGCLL1, HMOX1, HOGA1, HOMER1, HOXA4, HOXB1, HPCAL4, HPS3, HPS4, HR, HRNR, HS3ST5, HSD11B1, HSD11B2, HSD17B10, HSD3B7, HSPA12A, HSPA6, HSPB1, HSPB3, HSPG2, HTR2A, HTR2C, HTR3B, ICA1, ICAM1, ICAM2, ICMT, ID1, ID3, IDH2, IDH3A, IER5L, IFI16, IFI30, IFI35, IFIT2, IFITM1, IFITM2, IFITM3, IGDCC3, IGDCC4, IGF2, IGF2BP2, IGFBP6, IGFBPL1, IGFLR1, IGSF8, IGSF9, IHO1, IKBIP, IKZF1, IL13RA1, IL17RB, IL17REL, IL18, IL18R1, IL1R1, IL21R, IL33R, IL36R, IL4R, IL6, IL6R, IMPA2, IMPDH1, INA, INAVA, INPP5D, INTS6, IPO5, IQCK, IRAG2, IRF1, IRGM, ISLR2, ITGA5, ITGAL, ITGB3, ITGB4, ITGBL1, ITPKB, JAG2, JAKMIP3, JAM2, JMY, JUP, KCNA1, KCNA2, KCNAB3, KCNC1, KCNC3, KCNE4, KCNIP1, KCNIP4, KCNJ3, KCNK1, KCNMA1, KCNQ1, KCNQ5, KCNS1, KCNS2, KCTD11, KCTD12, KCTD8, KCTD9, KHK, KIAA0040, KIF19, KIF1C, KIF21B, KIF26A, KIT, KITLG, KLF15, KLF9, KLHL1, KLHL10, KLHL34, KLHL35, KMO, KNG1, KREMEN2, KRT222, KRT5, L1CAM, LAMA1, LAMP5, LAT2, LBH, LCA5, LCAT, LCN15, LCP1, LDB2, LDLRAD2, LETM2, LFNG, LGALS3, LGALS9, LGI1, LGI2, LGI4, LHCGR, LHX5, LIMD1, LIMK2, LIMS2, LIN28B, LINGO1, LIX1, LMF1, LMO2, LOC105378571, LOC107984936, LOC107986768, LOC122539214, LOC124900217, LOC124900276, LOC124900338, LOC124900844, LOC124901234, LOC124902206, LOC124902361, LOC124903130, LOC124903391, LOC124903407, LOC124903671, LOC124903698, LOC124904304, LOC124904701, LOC124904950, LOC124906280, LOC124907900, LOC124908045, LOXHD1, LPCAT2, LPIN2, LRAT, LRIT2, LRP10, LRP2BP, LRP5, LRRC1, LRRC14, LRRC18, LRRC3, LRRC32, LRRC7, LRRC8B, LRRFIP2, LRRN1, LRRN3, LRTM2, LTBR, LURAP1, LUZP1, LY6D, LY96, LYL1, MAB21L2, MAD2L2, MAL2, MAN1B1, MAP10, MAP1B, MAP3K8, MAP3K9, MAP7D2, MAPKAPK2, MARCHF10, MARCHF3, MAS1, MAST1, MATN3, MBP, MC1R, MCM2, MCM5, MCMDC2, MCPH1, MDFI, MDFIC, MDH1, MEGF11, MEGF6, MEIOC, MET, MEX3A, MFAP2, MFNG, MGAT4A, MGAT5B, MGST1, MIA3, MIB2, MILR1, MINDY1, MISP3, MKX, MLKL, MLLT11, MMP14, MMP17, MMP2, MMP24-AS1-EDEM2, MMP24OS, MNDA, MNMIP1, MOB1A, MOB3C, MOV10, MPEG1, MPP3, MPP7, MPPE1, MPPED2, MPV17L2, MPZL2, MRFAP1, MRPL27, MS4A14, MS4A4A, MS4A6A, MS4A7, MSX1, MT1F, MT1G, MT1M, MT1X, MTF2, MTG1, MTHFD2, MTRES1, MTRR, MUC1, MUC12, MUC15, MUC17, MUC5B, MVP, MYADML2, MYBPC1, MYD88, MYH7, MYL3, MYL5, MYO10, MYO15A, MYO15B, MYO1F, MYO1G, MYO7B, MYOZ1, MYOZ3, N4BP3, NAA15, NAALAD2, NAGPA, NALF2, NAP1L2, NAP1L3, NAP1L5, NAPB, NAV2, NBPF9, NCALD, NCKAP1L, NCR3LG1, NDFIP1, NDRG1, NDST3, NEFH, NEFL, NEFM, NEK10, NEK9, NEURL1, NEUROD6, NEUROG3, NFAM1, NFATC1, NFATC2, NFKB2, NHLH1, NIPAL2, NKAIN1, NKAIN4, NKAPD1, NLGN4X, NLK, NLRC5, NME5, NME6, NMI, NMUR2, NOC3L, NOD2, NOL4L, NPC2, NPIPA1, NPIPB15, NPL, NPR2, NPTX2, NR0B1, NR1D1, NR1H4, NR3C2, NRBP1, NREP, NRG1, NRG2, NRN1, NRXN3, NSG1, NTN1, NTN4, NTPCR, NUBP1, NUDT3, NUPR1, NUSAP1, NXN, NXPH4, OAS1, OBI1, OBSL1, OFD1, OGFRL1, OLFM3, ONECUT2, ONECUT3, OPCML, OPN3, OR14I1, OR1L6, OR1Q1, OSBPL11, OSBPL3, OSMR, OXGR1, OXR1, P2RX3, P2RX7, PABPC1L, PABPC3, PACS1, PADI4, PAH, PAK1, PAK5, PALMD, PANO1, PAQR9, PARD3, PARP14, PARP4, PARP9, PARVG, PAX6, PAX7, PC, PCDH15, PCDH18, PCDH7, PCOLCE2, PCP4, PCP4L1, PCSK1, PCYT2, PDCD4, PDE11A, PDE1B, PDE2A, PDGFB, PDGFRA, PDK2, PDK4, PDLIM1, PDPK1, PECAM1, PGF, PGM2L1, PHF19, PHF21B, PHKG2, PHYHIPL, PIAS4, PIEZO1, PIGM, PIK3AP1, PIK3C2B, PIP5K1B, PITPNM3, PKDCC, PKMYT1, PKN3, PLA1A, PLAAT4, PLAUR, PLCB1, PLCB4, PLCD1, PLCG2, PLD2, PLEK, PLEKHA4, PLEKHA6, PLEKHD1, PLEKHG2, PLIN1, PLIN2, PLIN3, PLK3, PLP2, PLPP4, PLSCR1, PLXDC2, PLXNA4, PLXNB3, PM20D2, PNMA6A, PNO1, PNP, PODN, POLD1, POLG2, POU2F2, PPFIA3, PPIB, PPIL2, PPOX, PPP1R13L, PPP1R1A, PPP2R2D, PPP3R1, PRAM1, PRB2, PREPL, PRICKLE3, PRKACG, PRKAG3, PRKAR2B, PRKX, PRMT8, PROCR, PROSER2, PRR11, PRR29, PRRG4, PRRX1, PRSS12, PRSS54, PRSS56, PRUNE2, PRX, PSD, PSMG1, PSTPIP1, PTBP1, PTER, PTGR1, PTN, PTPN5, PTPN6, PTPRB, PTPRC, PTPRN, PTRH1, PTTG1IP, PXDC1, PXN, PYGL, PYROXD2, QRICH2, RAB11FIP4, RAB13, RAB20, RAB37, RAB3A, RAB40A, RAB41, RAC2, RAD21, RAET1E, RAET1G, RAP1GAP2, RASD2, RASGEF1B, RASGRF1, RASL12, RASSF10, RBFOX1, RBIS, RBM47, RBP2, RCAN2, RCOR2, REEP1, RELL2, REM2, REP15, RERGL, RET, RFX4, RFX8, RGL3, RGMA, RGPD2, RGS11, RGS4, RGS7, RHBDF1, RHBDF2, RHOD, RHPN1, RIBC1, RIMS4, RINT1, RIPOR3, RNF168, RNF175, RNF212B, ROBO3, ROM1, RPH3A, RPL35, RPL38, RPS28, RPS3A, RPS6KA1, RSPH3, RSPO2, RTKN, RTKN2, RTN2, RUNX1, RUNX1T1, RYR1, S100A10, S100A11, S100A16, S100A8, S100A9, SAMD11, SAMD5, SAP25, SART3, SASH3, SATB2, SCAI, SCAMP2, SCIN, SCN1A, SCN1B, SCN3B, SCN4B, SCN8A, SCRT1, SCRT2, SCUBE2, SDC1, SDHC, SDK2, SDR16C5, SDS, SEL1L3, SELL, SEMA3D, SEMA3F, SEMA7A, SEPTIN6, SERPINA3, SERPINB1, SERPINH1, SERTAD4, SETD5, SETMAR, SEZ6L, SFT2D2, SGO1, SGPP2, SH2D4A, SH3D19, SH3GL3, SH3RF2, SH3TC1, SHANK1, SHH, SHOC1, SHROOM1, SHTN1, SIPA1, SIRAL1, SIRPB1, SIX5, SKP2, SLAIN1, SLC10A4, SLC11A1, SLC13A5, SLC14A1, SLC15A3, SLC16A1, SLC16A3, SLC16A7, SLC16A9, SLC1A5, SLC24A5, SLC26A2, SLC27A1, SLC2A13, SLC2A5, SLC2A9, SLC31A1, SLC38A1, SLC39A10, SLC3A1, SLC43A3, SLC44A3, SLC4A10, SLC51B, SLC52A3, SLC66A1, SLC6A15, SLC6A6, SLC6A7, SLC7A10, SLC7A14, SLC7A7, SLC7A8, SLC8A2, SLC9A9, SLCO1C1, SLCO4A1, SLCO5A1, SLX4, SMAD6, SMARCAD1, SMCR8, SMIM43, SMO, SMOC1, SMPD3, SMPX, SMTN, SMYD2, SNAP25, SNAPC3, SNCG, SNX10, SNX25, SOCS3, SORCS1, SOSTDC1, SOWAHB, SOX13, SP100, SP110, SPAAR, SPAG6, SPANXB1, SPARC, SPARCL1, SPATA31C2, SPDYE12, SPEG, SPINT2, SPNS2, SPOCK2, SPOCK3, SPP1, SPTBN5, SPTSSB, SQOR, SRGAP1, SRGN, SRL, SRMS, SRP72, SRPRB, SRPX, SRPX2, SRRM5, SRSF12, SSX2IP, ST6GAL1, ST6GALNAC5, STAB1, STAC2, STAG3, STARD8, STAT1, STAT4, STAT5A, STAU2, STC1, STC2, STEAP2, STEAP3, STK32A, STK32B, STK32C, STMN2, STMN3, STMN4, STRADA, STRBP, STS, STX1A, STXBP1, STXBP2, STXBP3, STXBP5L, SULF2, SULT4A1, SUMO1, SV2C, SVOP, SYDE2, SYN1, SYN3, SYNGR3, SYT12, SYT13, SYT15, SYT16, SYT2, SYT4, SYT7, SYTL4, TACC3, TACR1, TAF9B, TAFA4, TAGLN2, TAL1, TBX6, TCF7, TCF7L1, TDRD10, TDRD6, TEAD2, TENM1, TEP1, TES, TESMIN, TESPA1, TET2, TEX29, TFB1M, TFEC, TGFB1, TGFB3, TGFBR1, TGIF1, TGIF2, TGM2, THBS1, THRA, THRB, THSD7A, TIMP1, TIMP4, TIPE2, TJAP1, TK2, TLCD3B, TLR5, TM4SF1, TMBIM1, TMC2, TMEM102, TMEM106A, TMEM151A, TMEM151B, TMEM176A, TMEM176B, TMEM198, TMEM200B, TMEM229B, TMEM235, TMEM255A, TMEM38A, TMEM54, TMEM63A, TMIGD3, TMOD4, TMPRSS5, TMPRSS6, TMT1B, TMX4, TNC, TNFAIP3, TNFRSF10D, TNFRSF18, TNFRSF1A, TNFRSF1B, TNNT2, TP53I11, TP73, TPBG, TPD52, TPSG1, TRAF1, TRAF4, TRAF7, TRAPPC13, TREH, TRHDE, TRIB1, TRIM21, TRIM22, TRIM37, TRIM47, TRIM5, TRIM54, TRIM56, TRIM67, TRIM71, TRIOBP, TRIP10, TRIP6, TRMT9B, TRPV6, TSPAN11, TSPO, TSR1, TSR3, TSSK2, TSTD2, TTC23, TTC38, TTC9B, TUBA1C, TUBB3, TUBB4A, TUNAR, TUT1, TXNDC11, TXNIP, TYMP, TYROBP, TYRP1, TYW5, UCP2, UFSP2, UNC13D, UNC50, UNC5D, USP17L2, USP47, UTS2R, VAC14, VAMP1, VAMP5, VAMP8, VASH2, VASP, VCAN, VGF, VIM, VIPR2, VPS37A, VPS45, VSIG4, VSIR, VSNL1, VSTM2B, VSTM5, VSX1, VWA5B2, WAS, WASF2, WDR62, WFDC2, WFIKKN2, WNK2, WNT2, WSCD1, XKR7, XPC, XPO1, YBX1, YBX3, YEATS2, YIF1A, YIF1B, ZBTB32, ZBTB8B, ZC3HAV1, ZCCHC12, ZDHHC11, ZDHHC12, ZDHHC8, ZIC4, ZMAT4, ZNF205, ZNF217, ZNF224, ZNF300, ZNF345, ZNF365, ZNF385B, ZNF410, ZNF503, ZNF551, ZNF625, ZNF710, ZNF862, ZNF875, ZSWIM4
Column: 12035_2026_6169_MOESM13_ESM.xlsx-Table_S13_-_Core_Intersection-Unnamed_2; 12035_2026_6169_MOESM14_ESM.xlsx-Table_S13_-_Core_Intersection-Unnamed_2

Genes (25): CACNA1H, COL1A1, DNAJC7, EMILIN3, EPB41, FGF14, HEPN1, IGSF9, LMOD1, MAB21L2, PAPPA, PCSK7, PMEL, RGS11, RUNX1, SCN3B, SGO1, SH3D19, SLC1A5, SLC7A14, STXBP1, TMEM200B, TNNI1, UFSP2, URM1
Column: 12035_2026_6169_MOESM14_ESM.xlsx-Table_S14b_-_Consensus_Genes-Supplementary_Table_S14b_Cross-dataset_consensus_genes_strict_threshold

Paper: PMC13759453 (part 2 of 2)
